Paper: PMC6353700
Source: Rummagene, which extracts columns of genes from supplementary tables. Genes are given as human symbols even where the study used another organism, and not in the table's order.

Column: v1.xml-Table_1-Gene
Genes (9): GAPDH, GATA3, IL10, IL17A, IL4, IL6, IL7, SIRT1, TBX21
